Gene lists read by software from the paper's tables and supplementary files (Rummagene). Names were converted to human gene symbols, whatever the organism studied; row order is not kept.

Genes (27): NUCKS1, KIF3B, AFF3, DCC, FOXP1, ATP2A1, ZNF443, ERBB3, TANK, SLC4A1AP, ADCY3, TMEM258, AGO2, IER5L, BANK1, ANAPC4, LONRF2, BIRC6, MAN2A1, PUS10, SERPING1, PLEKHM1, IRF3, TET2, RBMS1, KIF21B, CENPW
Column: v1.xml-Table_1-Nearest_genes

Genes (78): PLCL1, BIRC6, PSMD14, KIF3B, ERBB2, TTC33, KMT2D, IL18R1, STAU1, NT5DC2, TSPAN14, AFF3, NUCKS1, SMAD3, MACIR, HTR4, MEF2C, PLEKHM1, IL36R, SLC4A1AP, AGO2, NOD2, SYNGR1, MAN2A1, IL33, IFNAR1, ZGPAT, MAPT, JAK2, IRF3, TET2, GSDMB, TMEM258, NEGR1, USP34, KIF21B, ERBB3, FOXO6, CDKAL1, LONRF2, PUS10, ZNF443, EXOC4, KIF3A, IL18RAP, ERAP2, ZMIZ2, ARHGAP15, ATG16L1, RPL6, ACSL6, IL1R1, XKR6, CAVIN1, SERPING1, INPP5E, MTRFR, DCC, LPP, KLHDC8B, CCNY, ANAPC4, KYNU, CTLA4, LCORL, ADCY3, FAP, RAPGEF6, RBMS1, IER5L, CUL1, DPP4, CENPW, CREM, SEPTIN8, ATP2A1, FOXP1, STIMATE
Column: 41398_2026_4175_MOESM2_ESM.xlsx-Table_S5-Unnamed_13

Genes (169): DCLRE1B, FOXO6, CENPW, CRAT, OGFOD2, SPCS1, CDK2AP1, NDUFS3, ANAPC4, XKR6, IER5L, RTEL1, IL27, KMT2D, TMEM89, CSE1L, MAPT, IL4, ORMDL3, RAB5B, AMT, MAN2A1, IRF3, NOSIP, NSF, NFATC2IP, PCDHA2, WNT3, ITIH1, RILPL2, TCTA, EXOC4, STAB1, ERBB2, SPNS1, GNL3, GSDMA, COL7A1, SLC26A6, MST1, ARFRP1, BCL2L12, LNPEP, STAU1, C3orf62, SUOX, POMC, CELSR3, TET2, ERBB3, P4HTM, LONRF2, DALRD3, MAPKAPK5, CUL2, LIME1, XPO1, PMPCA, SNF8, TM9SF4, WDR55, RANGAP1, PCDHA1, ZGPAT, SLC2A4RG, LAMB2, PRR12, SLC4A1AP, CKB, NT5DC2, TNIP2, ATXN2L, SULT1A1, PSMC3, PUS10, FADS1, CAMKV, PPA2, CUL1, INPP5E, NCKIPSD, CTLA4, GMPPB, PITPNM2, WDR6, SPI1, STMN3, MPHOSPH9, SMAD3, KIF3B, SLC39A13, NUPR1, TUFM, ARL6IP4, MSANTD4, PRMT1, BSN, ZFP91, SEC16A, RNF123, SH2B1, UBE2Z, EFR3B, NOD2, NPIPB8, SND1, SDK1, UQCC5, SULT1A2, RNF4, IMPDH2, TMEM258, MADD, RBM6, GSDMB, PGAP3, KIF21B, CYLD, DNAJC27, MST1R, TAB1, PRKAR2A, PBRM1, CRHR1, ZMAT2, KLHDC8B, MTCH2, SNAPC4, SEMA3F, DAG1, TSPAN14, DCAF16, GMEB2, KIF3A, LAT, PRKAG1, PLEKHM1, TUSC2, C1QTNF4, ATP2A1, IP6K1, CHST10, DYDC2, MAP3K3, P4HA2, CENPO, ARIH2, ABCB9, ZPBP2, RTKN2, ERAP2, RPS26, ADCY3, PRRG2, SYNGR1, MEF2C, SERPING1, NEK4, USP34, PPP1R14B, CELF1, UBA7, APOBR, MON1A, RABEP2, GLT8D1, CCDC122, QRICH1, PFKFB4
Column: 41398_2026_4175_MOESM2_ESM.xlsx-Table_S8-Unnamed_1

Genes (171): POMC, ERBB3, CYLD, KMT2D, UBE2Z, MST1R, GMEB2, LNPEP, SEC16A, FADS1, PUS10, IL4, LAT, ERBB2, SYNGR1, MAN2A1, CSE1L, LONRF2, NPIPB8, PBRM1, PRKAR2A, GLT8D1, MST1, UBA7, DALRD3, TSPAN14, RANGAP1, PRMT1, LIME1, NUPR1, GMPPB, ZGPAT, SNF8, XPO1, SPI1, DCAF16, GNL3, IMPDH2, ARL6IP4, TET2, PMPCA, CTLA4, SLC2A4RG, RILPL2, ARIH2, MPHOSPH9, MEF2C, NPC1, CAMKV, TMEM89, KANSL1, CRAT, NOD2, SLC26A6, TUSC2, LAMB2, TCTA, RBM6, SPCS1, PCDHA1, TUFM, CENPW, USP34, ZMAT2, NDUFS3, P4HA2, GSDMA, BCL2L12, C3orf62, SPNS1, EXOC4, NOSIP, DAG1, KIF3A, TMEM258, SNAPC4, CDK2AP1, CENPO, ADCY3, CRHR1, WNT3, CCDC122, NT5DC2, PRKAG1, DCLRE1B, PLEKHM1, SDK1, CUL2, TM9SF4, TAB1, TNIP2, STMN3, MSANTD4, APOBR, C1QTNF4, RAB5B, PCDHA2, WDR6, EFR3B, ARFRP1, RPS26, PGAP3, UQCC5, ANAPC4, NFATC2IP, ABCB9, SEMA3F, BSN, NEK4, ZPBP2, WDR55, SLC39A13, ORMDL3, RTKN2, PITPNM2, SMAD3, IRF3, MAPKAPK5, SERPING1, SULT1A1, PFKFB4, KLHDC8B, MON1A, INPP5E, AMT, GSDMB, PPP1R14B, PPA2, CELSR3, PSMC3, QRICH1, MADD, RNF4, STAB1, KIF3B, XKR6, RTEL1, IER5L, ATXN2L, MAP3K3, FOXO6, PRRG2, IL27, RABEP2, KIF21B, SULT1A2, ZFP91, P4HTM, PRR12, DYDC2, SND1, CHST10, STAU1, ITIH1, ATP2A1, DNAJC27, NSF, CELF1, SLC4A1AP, COL7A1, OGFOD2, NCKIPSD, IP6K1, ERAP2, CUL1, CKB, MAPT, SH2B1, SUOX, MTCH2, RNF123
Column: 41398_2026_4175_MOESM2_ESM.xlsx-Table_S8-Unnamed_2

Genes (85): ALB, CHRNA7, TP53, DRD2, REL, ACAT1, NFKBIA, TRPV1, S100P, RELB, CA6, NOS2, CNR1, TBXA2R, TNFSF10, HMGCR, IFNG, FABP2, CFTR, THBD, SLC7A11, PCNA, NR1H3, GLO1, RELN, PLA2G4A, PTGES3, CCL2, PTGR2, FABP1, RXRA, CXCR1, PDPK1, NR1H2, EIF2AK2, PTGDR2, BCHE, BCL2, IKBKB, PCYT1A, ALOX5, NR3C1, GDNF, ACHE, AKR1C1, CA4, PLAT, PLD1, PTGIS, PPARG, AKR1B1, CA12, TPMT, LTB4R, NFKB1, CA2, VEGFA, STAT3, CCND1, KCNQ3, CYP2D6, HSPA5, NR1I2, S100A7, PPARD, ANXA1, RELA, PTGS2, TNFAIP6, CA3, CHUK, PPARA, MAPK3, ABCG2, PLD2, CYP2E1, CXCR2, KCNQ2, AKR1C3, IMPDH1, MYC, GP1BA, PTGS1, LTF, IL1B
Column: 41398_2026_4175_MOESM2_ESM.xlsx-Table_S13-Unnamed_1

Paper: PMC13590498
